Source: Rummagene, which extracts columns of genes from supplementary tables. Genes are given as human symbols even where the study used another organism, and not in the table's order.

Genes (6): SCP2, LPIN1, CAT, NQO1, SEC61A1, ACSL1
Column: toxins-16-00375.nxml-Table_1-Protein

Genes (18): XBP1, NQO1, CYP4F12, CAT, HSPA5, CYP4F3, GSS, GPX1, MT-CO2, HMOX1, LDLR, ACSL5, SEC61A1, ACSL1, LPIN1, SCP2, EIF2AK3, ACSBG1
Column: toxins-16-00375.nxml-Table_2-Gene

Paper: PMC11435460
